Paper: PMC8837780
Gene lists read by software from the paper's tables and supplementary files (Rummagene). Names were converted to human gene symbols, whatever the organism studied; row order is not kept.

Column: 41420_2022_825_MOESM9_ESM.xlsx-genes_predicted_by_algorithms-Unnamed_1
Caption: Downstream genes of miR-200a-3p, predicted by algorithms
Genes (1291): TP53RK TMEM70 DNAL1 PCDHA1 LGALSL RER1 TXLNA STK3 BHLHE40 C3orf18 NR3C1 NCBP3 TSPAN12 MVB12B ZNF830 ATP5MG USP19 ORC4 GNPDA1 CDC50B KAT6B ENSA TNFAIP8 METTL2B CLIP1 MMP24 PCDH9 SLC71A1 VCAN NAB1 COG5 CACNA1I MORF4L1 CUL4A GUCY1B1 CD86 RHEB TPM1 PAK6 ADCY7 PLXNA3 GSPT2 LOC102724594 CCNL2 PPM1H PFKM HPS5 TSC22D2 MSANTD3-TMEFF1 ASTN1 GRIN2D GOSR2 NUP98 PPM1E GBE1 SMC5 ZC3H14 CA5B PRKDC CRYBG3 GRB2 DUSP6 DARS1 NDUFB5 NUMBL INTU NETO2 MACO1 ABCC1 ZEB2 SNAPIN MMS22L ZMYND19 ACOT7 ZNF558 DUSP14 C6orf141 ZNF516 SON UTP14C SCN9A RIOK3 MFF PRICKLE1 SYT6 FHIP2A CSNK1A1 RBL2 MFN1 PIGW GYG1 ARRDC4 DNAAF5 MAP4K4 CDC14A PTPRG CWC25 CFAP97 ZFP91 SULF2 KLK13 PRRC2C CFDP1 ADRB1 PHLPP1 JAG1 TJP1 SMC2 PCDHAC2 ERP29 AHCTF1 SAPCD2 RAI1 GPRASP1 TSHZ3 MAP2K4 SLC35A5 EXOSC2 GRB10 TRNT1 RAB31 KIDINS220 RNF38 ATP1B1 POLL SEMA6A ZEB1 USP33 WDFY3 EXOC7 ELF2 TMEM209 ABL2 CXCL1 UBXN4 PATJ CCDC28A GSR SNRPD1 RAP2C SACM1L SPCS3 NUDCD1 GLS IRF2BP2 RNF114 AMPD2 TNFRSF10B RWDD3 CHCHD7 SUDS3 MARK1 NME1 BKGD DHX33 GOLM2 SCAF11 GALNT4 DST BICD2 GPM6B ALS2 TM9SF4 WNK1 PNMA1 LAMTOR3 PLD6 SLC11A2 THBS1 NOM1 CREBRF FBXO44 CCDC85C PPP1R12A ZNF345 PXYLP1 TYW3 ATXN7L1 ZNF627 PLCL2 KIF17 ZNF638 RSRC2 NKRF RHOBTB3 HOMER2 SALL1 TMF1 KLHL28 ZNF24 CACHD1 PECR RAD1 RAB11FIP2 SIM2 KIF1C MDM4 SLC38A9 ZYG11A ANGEL2 KLF6 IL20RB LPIN2 CEP43 RFTN1 PIGA PAPOLG UBL4A PAFAH2 AKIRIN1 VLDLR ZNF302 PTPN2 GLCE CCPG1 FAM24B MTUS1 CDKN3 SERF2 WARS2 SLC16A14 FOXP2 UGP2 DESI2 YY1 ITPRID2 COQ7 PTPN21 PAQR8 CPS1 GAR1 LMBR1 MAPK1 PCBP1 NEIL3 SEC63 SAR1A TP63 SKA2 PRKAB1 LGR4 PPM1B NAA35 SPAG9 PAX3 SAXO6 LRRC3 NSMCE2 EPHA2 RDX XPR1 CHP1 TSTD2 CUL4B ZMPSTE24 ACTA1 ZNF490 PPP2R2A NIPBL PPM1F ERG ABL1 ALKBH5 NF1 FBXO3 SARNP PIGK AFF1 MX1 GABARAPL2 KLHL8 DTWD2 S100PBP LETM1 HMGB1 SYNDIG1 HDGF TSPAN4 HDAC6 FOXN2 MBD5 RAB5IF ATP8B1 RBMS3 ABCD4 GNA13 WDR33 SHISA5 ORMDL3 GDAP2 PLCB4 NFYB THBD YWHAE NCOA3 ATF6 CTNNB1 CDS2 C2orf42 CSNK2A1 SIRAL1 DOCK4 NUP153 B3GNT5 H2AZ2 MSANTD4 ICAM1 ATOSA ZNF431 OGT TSLIG3B FUBP3 TICRR ARPC5 METTL2A OAT NPY1R ELOVL4 TUSC1 TMOD3 ADAM9 ADGRG6 TIPIN RGPD5 PYROXD1 USP53 ATXN7 MPZL2 TBC1D9B TBP ITFG1 SLC25A3 LZIC TFRC PHYHIPL TUSC3 PGRMC1 EPN1 ETNK1 GOLM1 TMEM129 PGK1 NRIP3 CERS6 SF3B1 ZCCHC2 PPP2R5C CCDC68 ZNF12 OSBPL11 ZNF606 CPSF4 CSNK1E CRK XPC PABPC4 ENPEP TMEM87A B3GALT6 ATF5 EMP1 ZMYND11 PCDHA4 YTHDF3 SPATS2 SSX2IP RHPN2 DTL KCTD12 ACP2 SOCS2 EXO5 SLC20A1 EDRF1 LUM ANKMY1 KDM2B BAHD1 ZNHIT3 SIAH2 TRIM4 PTEN SH3RF1 GAB1 ZNRF1 YOD1 TMED10 LRRC8A ABCC5 SLC25A12 RASSF3 RABGAP1 SH3BP4 RASSF8 EPHB1 OXSR1 FUBP1 RAB5A YTHDF2 RBM47 WAPL SAMTOR ANKLE2 SYNE3 ANP32E C4orf46 PEX5 TENT5C CMTM4 PGAM1 AKAP11 ADRA2A GPR137C CHPT1 MAPK9 LPP PIP4K2A CCNT2 ASB13 SEC61A1 CDC25A FGF13 LHFPL6 ATP6V1B2 SRSF6 DOCK11 IGF2BP2 ARMC8 SMG7 YLPM1 DCK LIMCH1 ADNP2 RAB8B IMPA1 PPM1L KIF1B HS6ST2 MESD ENPP5 CARM1 KDM3B EPB41L3 NEK6 SLTM QKI ATP8A1 SLC17A8 TAF12 STX2 MN1 NUB1 TENM3 AAGAB IL15 NCAM1 VRK2 PLEKHH1 POLR1B CDK2AP2 ZNF33A ITGB8 SLC25A4 KDM3A RTCA ZNF678 COPRS RFX7 SRGAP2 VDAC3 PURA ANAPC7 TPK1 IBTK ST3GAL5 MARS2 SIK1 TM9SF3 SS18 DGKE CORIN ARHGEF10 GPR137B SIAE IRS2 DIP2B ZNF778 COL15A1 NOP56 HS6ST1 TTPAL WRNIP1 CXCL5 ZFR LTBP1 MTSS1 TRIM36 PCDHA12 PNPLA6 WTAP RBM33 DENND5B TTR TRAPPC8 PAM HIC2 NLRC5 RPSA SLC25A13 TMEM170B CDK17 TENT2 SMC4 MPP7 JMJD1C DEPDC1B HAS3 SLC1A1 SLC17A9 RIDA MTCL1 DEPDC5 MTPN PRDM1 CBL SHTN1 URB1 ZRANB1 PLAG1 ZNF740 SLC29A2 CANX RAPGEF6 DIXDC1 ARID5B EGFR ZNF257 VCL NCBP2 MATR3 CHD9 ITGA6 SKI GNPNAT1 PTGES3 TCERG1 RBM20 KLF11 ZC3HAV1 TIAL1 UPF2 AHR ZNF649 U2AF1 OSBPL10 ESRP1 RBMS1 TM4SF1 FRS2 CCDC93 HNRNPDL SMIM13 ZNF800 KLHL7 ANKFY1 PRKCI ACO1 PDHA1 NIPAL3 SLC16A2 MBTPS2 C18orf21 CEP57 PHYH CCAR1 LRRFIP1 TLCD4-RWDD3 CALU CTNND2 PYCR2 HSPA4L INF2 IFFO1 CDCA8 DCAF4 GRSF1 ARHGAP1 ZNF711 GNG10 TET3 APBB2 OGFOD1 CEP72 CDR2 ADGRE5 GNPTG VPS26C FNDC3B CREG2 TFAP2C HSDL2 WNT5A TAOK3 PEA15 RBMXL1 SCLT1 CDC42EP3 CADM1 PITPNB PCDHA5 GOLGA7 ARHGEF18 ACBD4 RYK RIPK1 ZNF148 ARHGAP42 SRCAP NAMPT IDS RAVER2 NPAS3 APLP2 BLOC1S5 MAN1A1 G6PC1 HNRNPC SDHC PCDHA9 BBS10 HEATR5A ANKRD42 PUM1 CD47 HOXC13 KLHDC2 GNB4 B3GNT2 OSBPL9 BRSK2 NECAP2 ATAD5 EDEM1 RAB30 SDC2 MINDY3 ACAD8 TAF15 TSPYL4 CCDC80 DNAJC25-GNG10 QSER1 TRMT112 JRKL SLC35E1 UBE2Q2 PCOLCE2 ZNF549 TVP23B ALG13 TERF2 PARP2 SYBU OSBPL8 OAZ2 ASXL1 KCNJ2 SOCS5 CEP170 PIKFYVE MIER3 DDX24 ICE2 YWHAG RGPD6 CXCL12 SREK1IP1 KLHL15 EMSY FMR1 ZNF629 RAPGEF5 SESN2 LY6K GAN SOCS6 NR4A2 ZNF284 NCK1 SUPT6H IER3IP1 CDK13 CCNE1 TGFB2 DDOST STAG2 RBM3 APH1B FUNDC2 ST20-MTHFS NAP1L2 PUDP IRF6 SFPQ UBE4A SEPHS1 CSNK1G3 RNF20 NAP1L1 PCDHA11 ATF3 RBM12 EGLN1 MET EXOC8 COG3 FBXL2 TFAP2A MKX BCKDHB USP8 HSPA13 FAM168B TNS1 ARF4 PAK1 METTL9 PPP2CB LPCAT1 FAN1 ZNF180 VASH2 CRNKL1 ZNF644 WIPF1 PAN2 LUC7L3 MARVELD1 MGAT4A ST3GAL3 CSRP1 FRMD6 FGB C22orf39 RNF122 RMI1 ALDH3B2 ZNF618 PSEN1 UBASH3B SGPP1 ELK3 SNX33 ABCE1 PHF14 UBE2G1 LACTB TLCD4 TUBGCP3 SIDT2 PYM1 PITPNA ZNF473 PAK1IP1 MIER1 DNAJC13 PCDHA8 SLC25A36 MOSPD2 MPPED2 ZNF234 TSEN2 PCDHA2 MACF1 CIAO1 EIF1B CEP20 SLC23A2 JADE2 ZNF436 CCNE2 KRT10 NIPAL1 BAG2 ARFGEF3 ESPL1 TNS3 TLE4 CAMK2G HIPK1 VAMP3 CCND2 FEM1A HSDL1 ZNF100 STAU1 DOLPP1 NOL4 INTS13 MYH10 SEC11A SUMO1 RFC2 IGFBP1 GIGYF1 FAM161A YWHAQ FBXL4 KIN PPHLN1 ZC3H4 SUGT1 TMEM35A MBP NHLRC3 SMUG1 TDRKH PAQR3 FMN2 UMAD1 GJA1 HDIP1 RAPGEF2 MTF2 CHIC1 SIAH1 KIF3A MPHOSPH9 FKBP1A HMGXB4 SOWAHC PKP2 HIVEP2 USP47 FEM1C WASHC4 CEP120 GATA3 LENG8 NDFIP1 REV1 GMFB PNKD UBFD1 SEPTIN7 KITLG CD200 PAQR7 PCNX4 SETD6 AGPS SRP14 CHSY1 SPOPL ASCC3 GATM SYNCRIP NUCKS1 PDGFRA FIGNL1 LYPLA1 TBC1D2B MEGF9 CTDNEP1 MSL1 DLC1 ZBTB18 GGH DUSP7 STAT5B LMTK2 CRLF3 RUNX1 SEC23A PHLPP2 GNAI1 SLC16A3 DOCK10 STXBP1 SLC60A2 NRSN2 NCKAP5 PCDHA3 MYBL1 SPRYD4 HOXA11 DIP2C FBRS SUPT20H PDS5B ZNF785 CCDC47 C1GALT1 RNF14 ACKR3 MAP7D1 SIRT1 PDLIM1 HLTF ANKS1B JAZF1 NR0B2 DYNLL2 SLC35C1 DMXL1 MTO1 GATB SLC25A17 SCD5 ZNF641 RALGPS2 MYL6 SLC39A10 FRY DCUN1D4 POLR2C NAA16 SUCLA2 TRAPPC2 ELAVL2 RAB12 RPL7L1 RCOR3 SLC39A9 PLCB1 GABPB1 UTRN CLK3 STMN1 ATE1 C12orf76 STC1 RAD54B BRCA1 STIMATE SVIL POC1B-GALNT4 PCDHA6 ZDHHC7 MBNL1 GON4L UQCC6 TNKS2 ZCCHC3 OSBPL1A NBPF3 MIS18BP1 NBPF15 DCTN6 TSPAN13 KLHL9 FOXJ3 MTMR12 SCAF8 PEBP1 ARPC1A KDM4C RTN4 SDR16C5 ZMYM1 AP3S1 PTGS2 RMP64 TCAIM ZFP1 IL10 H2AZ1 FOXC1 DNA2 TRIM23 RECQL ASH1L ARHGAP23 RBBP9 GRTP1 GET1 LMO3 ATAD2B LYPD6 COPS3 PPP1R21 GSKIP SNRK AK4 STRN KEAP1 C5orf24 C11orf68 TWSG1 RPL22 TXNIP SLC19A2 TNFSF4 PPIL3 MZT1 ARIH2 ABHD18 ACTR10 MED13 TET1 TAF4B WDR41 DUSP1 TARDBP TRAM1 ZNF280D FBXW7 CRIP2 MTURN TGIF2-RAB5IF SLC25A32 CNBP MRFAP1L1 CSF3 NELFCD DCUN1D3 DNAJA1 XPOT BRD3 SIPA1L2 WDR26 PCDHA7 AHI1 HADHB OSGIN2 PPP3R1 BMI1 TGIF2 GDAP1 ERRFI1 DHX40 PSMD5 CDV3 CLIP2 ADGRL2 JUN SPRED2 AQP11 LATS2 SLC16A7 BMAL1 MAN1C1 DYRK2 RNF44 NUDT12 SRP72 NBPF14 HNRNPF DR1 MRPL44 DCTN3 TOP1 MAP2K7 MRPL45 PCDHAC1 THOC2 TBC1D4 HOXC6 DSTYK ZNF566 EXOC5 KPNA4 FBXW2 GATA6 MISO1 BLZF1 MTHFS TAB2 DNAJB6 TENT4B TMEM135 CLDND1 FAT4 KMT2A DDX5 TMED9 CFL2 CCNH SGK1 ACSL3 RAD23B DPY19L1 MNX1 ESRRG ARMCX2 NRP1 SIX1 RB1CC1 SIK2 SLC29A3 PHLDA1 TAF5L VHL LRRC40 PRDM4 CCDC14 MAPK1IP1L NBPF12 MCPH1 ATP6V1G1 TCEAL4 KDR TMEM216 PAIP2 PCDHA13 MCM3 CAMK1D WDR59 RNFT1 VEGFA FKRP ATG7 SOBP PDCD4 LANCL1 LAT2 ALCAM PCDHA10 PRKAR1A CCDC186 RESF1 HNRNPAB DUSP11 KAZN PPT2 TFAM SLC25A46 LBR H1-0 UBE3A CTNNA1 PAQR5 TLK1 RANBP6 RAB27B TAF4 PRDM10 SGTB RANBP9 NCOA6 ZBTB34 FUS MRGBP CD2AP PRKCE PPP1R15B YPEL5 THAP12 AP4E1 TMEM248 BIN1 KCTD20 PLEKHA3 FKBP5 KMT2C POM121C CTBP2 ATP2A2 CDK2 ADCY9 BCLAF1 STK26 KANSL3 BTG2 MTBP FBXL20 IFT74 PRKACB PEAK1 RFX1 METTL4 SNRPB2 CISD2 PRDM16 JPH1 FPR2 AMOT AVEN VPS26B IQGAP1 PDXP CTCF EAPP ZNFX1 GSN PITX2 PTP4A1 ATP11C OCIAD1 PRTG ZNF416 NAP1L4 PHLDB1 SRPK2 CHM FST AGT GLRX SCARB2 SMIM24 MAPK6 MLX PTPDC1 SASS6 CDC25B FBXO33 CXCL2 MAP3K9 ZNF764 FOXA1 SOX9 FOSB SPON2 HDAC4 MAP3K7 MOCS2 FAM91A1 GORAB NECAP1 IKZF5 NDFIP2 PIAS3 OLFM1 NET1 SLC35A1 MIMS1 RARB TOMM7 NKAPD1 PPP6R3 UBE2Z LMAN1 IL1RAP ELOVL2 NBPF20 SPRYD3 ZNF260 TMEFF1 DNAJC8 ZNF134 CLIC4 LMBRD1 LYSMD3 INSIG2 UBR3 WDR43 PCDH20 DYNC1I1 CLPB GPHN MAP4K5 DDX3Y AK2 RDH14 RSAD1 ARK2N DUSP3 STX16 BTAF1 KIAA0586 TMEM42 BRMS1L FCRLA CCSER2 SORBS2 NREP NLGN4X LRRC1 IRS4 NIN KLHL5 INTS2 WDR37 TMED5 LSM14A CDCA2 SLC15A4 EPC2 RNF170 AMMECR1L PAFAH1B2 DAPK1 TNFRSF10D LPAR3 FBRSL1 SRC CALD1 PDE3B PHB2 FANCM RBPMS

Column: 41420_2022_825_MOESM9_ESM.xlsx-overlapped_genes-Overlapped_genes
Caption: Downstream genes of miR-200a-3p, predicted by algorithms
Genes (636): NECAP2 SYBU SH3RF1 DYRK2 TYW3 ZC3HAV1 PTPN21 ZNF711 CACHD1 CRLF3 SON SIK2 BRMS1L TNS3 CRYBG3 MSL1 MZT1 FANCM ZNF345 PTPRG FKBP5 ZNF180 PTP4A1 STK3 ASXL1 ACOT7 FRS2 ZC3H14 FOXJ3 RTN4 PPP1R15B NLRC5 CAMK1D FOXA1 CD47 RUNX1 CEP120 TGFB2 SLC15A4 PDGFRA KLHL28 NAP1L1 CCDC47 KDM3A PITPNB GDAP1 RFTN1 METTL4 IRF2BP2 SKA2 ARMC8 RANBP9 TFRC ATP6V1G1 SLC16A2 ELOVL4 MMS22L MRPL44 TTR SEC63 SLC1A1 RNFT1 CMTM4 WDR43 SOCS2 CCSER2 ARID5B MPP7 SLC16A14 RFX1 MAN1A1 PPP2R5C ZNF778 PPP6R3 ZNF280D JRKL NOM1 B3GNT5 DUSP6 CDS2 EXOC8 LENG8 SLC25A36 TMEM170B SCAF11 NCK1 C1GALT1 SORBS2 HSDL2 GAN DOCK10 JPH1 ZCCHC2 DIP2C ANGEL2 NKAPD1 HNRNPF PURA PEAK1 PAK1 IRF6 GATA6 PRRC2C DTL NCBP3 DCK LAMTOR3 RAB30 STK26 STRN GYG1 JADE2 MARS2 IER3IP1 APBB2 YWHAE TM9SF3 MED13 TMEM135 GPR137B ABCC5 ELF2 FOXC1 RAD54B CTCF PEA15 TBC1D2B DIP2B MPZL2 MAPK6 ZNF638 XPC SHTN1 DOCK4 TM9SF4 PCDHA8 CTNND2 TRAPPC8 CFAP97 ANP32E SRCAP SLC29A3 INTU CANX RANBP6 DNAAF5 WNT5A ELK3 SNRPB2 GRTP1 MTUS1 DHX33 INF2 PLXNA3 MGAT4A KDM4C PATJ CAMK2G CDK2 ZNF431 TET1 PRKAB1 ASCC3 TSPAN4 PPHLN1 USP47 CDC14A ARHGEF18 UTP14C UBR3 NHLRC3 RBM33 ZNF516 ZMYND11 RAPGEF2 ADAM9 SLC25A12 AKAP11 NET1 ZNF260 SLC19A2 FRY NECAP1 IFFO1 SLC35E1 NRP1 CTNNB1 RAPGEF5 FBXW2 CCDC68 GOSR2 VPS26C MAP3K9 OAZ2 CUL4B ST3GAL3 ALDH3B2 PAFAH1B2 FBXO44 DUSP1 PAIP2 PDHA1 PLEKHH1 TCAIM ANKLE2 POLR1B SOBP ADGRG6 TFAM GATM SAR1A BRD3 GLS RIOK3 TLE4 ST3GAL5 NUP153 TSTD2 ZFP91 PAN2 MAPK1IP1L MX1 FEM1A ZNF764 PIGW TCEAL4 BICD2 PTGS2 ZRANB1 KDM3B TOP1 B3GNT2 CD200 CXCL12 DUSP11 CTNNA1 SIPA1L2 MTO1 THBD PYROXD1 ITGB8 BLOC1S5 BTAF1 KLHL5 PRDM10 SEMA6A EMSY ICE2 ARRDC4 IGFBP1 RBMXL1 PPM1B HOMER2 MIMS1 ITGA6 ZNF490 DLC1 KIF3A ITFG1 YTHDF3 PPP1R12A BRCA1 HIVEP2 DIXDC1 EPC2 SS18 SCN9A DCUN1D4 PEBP1 IBTK CDC25A LMTK2 KLHL8 UPF2 YWHAG SYNCRIP PAK1IP1 QSER1 THAP12 COL15A1 ZMPSTE24 HS6ST2 PITPNA ATG7 SIAE ERRFI1 PLCB4 MAP4K4 FMR1 SPRED2 ABCE1 ABL2 PCBP1 ANKS1B PTPN2 HIC2 TMEM129 TMOD3 SIRAL1 KMT2A ZDHHC7 ZNF12 TDRKH TRAPPC2 UBE4A AVEN NCKAP5 CORIN ENSA BIN1 ALS2 KIAA0586 WIPF1 PHF14 OXSR1 SMC5 MORF4L1 KAZN DDX5 MCM3 ARHGAP1 USP33 RAB8B GNAI1 ZNF785 MET GBE1 GPM6B SPAG9 RNF38 AMPD2 PPP1R21 SNRPD1 ATF6 SIAH1 DDOST SUCLA2 FKRP PIKFYVE PKP2 TMED5 SNX33 ADGRL2 ESPL1 NAA35 MIER1 LSM14A GAB1 SLC23A2 CCNL2 PCDHAC2 AK2 ACSL3 SH3BP4 CLIC4 LYPD6 WNK1 RDX KIDINS220 GIGYF1 CPS1 NF1 RNF20 NEIL3 PLCB1 DCTN3 SMG7 LPP PRKACB HDIP1 FUBP3 DST MATR3 ZNF618 SLC71A1 NEK6 HS6ST1 KIF1B VLDLR PCDH9 ARPC5 QKI CTBP2 RSRC2 MBP NUB1 ENPP5 CLIP1 ZNF33A UBXN4 UBE3A MESD STX16 CERS6 CUL4A S100PBP PRKDC ANKFY1 C5orf24 ARK2N MARK1 RFX7 MPPED2 TRMT112 PNKD GSR PGK1 LYSMD3 SLC35A5 DENND5B HSPA4L CCPG1 RAP2C CALU MIS18BP1 EXO5 FAM168B ENPEP HMGB1 NLGN4X MAPK1 DDX24 KDR TBC1D4 NR0B2 NAB1 SEC61A1 ADRB1 FBXW7 UTRN ACO1 SPRYD4 ZNF678 CPSF4 LATS2 ACBD4 OSBPL10 PCDHA10 PAX3 MAP2K7 LETM1 ATE1 OSBPL8 PCDHA6 SIRT1 PHYHIPL KRT10 FIGNL1 DDX3Y MDM4 NCAM1 RYK ZNF134 NUDT12 IL20RB STIMATE KIF1C YPEL5 LMO3 PPM1L FOXN2 C22orf39 ZNF549 FBXL4 GON4L RHOBTB3 ZBTB34 MBNL1 TAF5L ERG SYNE3 CBL TUSC3 PAM PEX5 SARNP PPM1E PABPC4 OSBPL9 SCD5 EXOSC2 C2orf42 CSNK2A1 MRPL45 ABCD4 SLC11A2 GPR137C ELAVL2 YY1 DYNC1I1 TXNIP PIP4K2A CCDC186 BKGD FMN2 SLC35C1 TRIM4 ATXN7 PFKM NREP AK4 SNRK ATAD5 CREG2 DPY19L1 DSTYK DMXL1 MIER3 AHCTF1 NUDCD1 TFAP2A AFF1 KIN ORMDL3 SGK1 MAP3K7 FHIP2A TPM1 DR1 RAB5A MVB12B ATP2A2 DUSP3 OSBPL11 DNA2 BHLHE40 RER1 PCDHA1 FUS CHD9 RBM47 PCDHA12 ZNF24 MOCS2 NOL4 CDC25B ATP8A1 PRDM16 OGT CLPB NCOA3 CDK2AP2 WDFY3 EPN1 NCBP2 DOCK11 SULF2 CADM1 DUSP14 SOCS6 SLC16A3 PNMA1 IQGAP1 USP19 RABGAP1 MYH10 PRICKLE1 TMF1 ESRRG PHLPP2 PTEN LBR FRMD6 GOLGA7 HMGXB4 CDK17 ZC3H4 TPK1 TBC1D9B HIPK1 YWHAQ PUDP PDCD4 ADNP2 BAHD1 NR3C1 FOXP2 FBXL20 CCDC93 SRGAP2 SRP72 MKX PIGK SMUG1 MSANTD4 EGFR ASB13 ALKBH5 VHL OLFM1 RAB11FIP2 SUGT1 PHLDB1 STAG2 FBXO3 TSLIG3B SIM2 STAT5B CHM ASH1L TCERG1 JMJD1C LPIN2 BBS10 ASTN1 PPM1F SCAF8 PCDHA4 RBMS3 ZEB2 APLP2 PAQR7 RHPN2 ZNF641 KAT6B JAG1 TENM3 NFYB GABPB1 GMFB WDR33 HPS5 KEAP1 TSPYL4 GNB4 OGFOD1 PRDM4 RBMS1 CSNK1G3 AP4E1 REV1 TMEM248 RAB31 CCNT2 KCTD20 COPS3
